Gene lists read by software from the paper's tables and supplementary files (Rummagene). Names were converted to human gene symbols, whatever the organism studied; row order is not kept.

Genes (5): BMP2, GREM1, RSPO3, WNT2B, WNT5A
Column: pbio.3001032.s006.xlsx-F_Fig_4D-Transcript_expression
Caption: in Fig 2C and 2D and Fig 4C and 4D can be found in **S1A, S1B, S1E and S1F Data**  This file contains the raw data for the indicated figures.(A) Transcript expression of Pdgfra for Fig 2C. (B) Transcript expression of Vim, Col1a1, Acta2, Myh11, Wnt2, Wnt2b, Rspo3, Grem1, Wnt5a, Bmp3, and Bmp7 for Fig 2D. (C) Numeric values and statistical analysis of the PdgfraEGFP fluorescence intensity quantification in Fig 3C. (D) Raw data and fold change calculation of the qPCR data shown in Fig 3E. (E) Transcript expression of PDGFRA for Fig 4C. (F) Transcript expression of WNT2B, WNT5A, RSPO3, BMP2, and GREM1 for Fig 4D. Bmp, bone morphogenetic protein; Pdgfra, platelet-derived growth factor receptor A; qPCR, quantitative polymerase chain reaction.(XLSX)  Click here for additional data file

Paper: PMC7758045
